Paper: PMC12031026
Gene lists read by software from the paper's tables and supplementary files (Rummagene). Names were converted to human gene symbols, whatever the organism studied; row order is not kept.

Column: 10-1055-a-2551-3320.nxml-Table_1-Enzyme_name
Genes (15): CAT AVP CYP2E1 ALDH1B1 ALDH2 ALDH1L2 ALDH3A1 ALDH1L1 ADH4 ALDH4A1 ADH1B ADH1C ADH5 ADH6 ALDH3B1
